Source: Rummagene, which extracts columns of genes from supplementary tables. Genes are given as human symbols even where the study used another organism, and not in the table's order.

Genes (175): PABPC1, CD58, CD274, PTEN, MARK1, NFKBIE, PRDM1, BCL2, CD22, KDR, ARID1B, CARD11, KRAS, ATR, HLA-C, RHOA, GNAS, MYD88, MECOM, MYC, CASP8, HNRNPD, DICER1, TNFAIP3, CDC73, TBX3, IL16, WAC, PTPRK, ARID1A, ZNF292, HNRNPU, BTG2, MET, ETV6, DNMT3A, BCL6, FBXW7, MSH6, RUNX1, CD70, SETD1B, PIK3R1, FOXP1, EZH2, CHD1, CHST2, KLHL6, FAT4, RASA2, MYB, KMT2D, TET2, JAK3, H1-4, AR, RARA, LIN54, MCL1, CCR7, SPEN, PIM2, ZFX, PHF6, P2RY8, ANKRD17, DDX3X, TGFBR2, NF1, SOCS1, UBE2A, JUNB, MAGT1, MEF2B, KMT2C, DUSP2, CD79B, ID3, NOTCH2, MSH2, RB1, CHD8, IKBKB, BTK, IRF4, CDK12, DGCR8, MGA, B2M, STAT6, ZEB2, STAT3, TCL1A, EBF1, POU2F2, FAT3, BCR, PRKCB, KLHL14, CDKN2A, YY1, NFKBIA, BCL7A, HRAS, SETD5, NCOR1, PIM1, MAP4K4, NFKB2, PAX5, CDH1, SYK, TP53, H2BC4, DDX10, MTOR, ZBTB7A, FOXO1, IKZF3, RRAGC, CREBBP, KCMF1, TOX, INO80, GOLGA5, CCND3, SF3B1, BRAF, ETS1, CDC50A, CXCR4, ARID5B, BTBD3, ZFAT, TAF1, RBM38, ATM, ACTB, PTPRC, JAK1, BIRC6, HLA-B, XPO1, GNA13, DOT1L, TIPARP, PIK3CD, UBR5, SMARCA4, BTG1, SGK1, MALT1, PTPN6, CIITA, EP300, TNFRSF14, BCL11B, CD83, LYN, FUBP1, ZNF608, S1PR2, IRF8, SETD2, TBL1XR1, BCL10, HLA-A, STAT5B, CBLB, FAS, TMSB4X, GNAI2, BRINP3, DCAF6, MAP2K1
Column: 12672_2026_5417_MOESM3_ESM.xlsx-DLBCL-Unnamed_2

Genes (13): KMT2D, MAP4K4, PRDM1, TP53, ATM, SPEN, BCL7A, H1-4, CARD11, IRF4, CBLB, RB1, DICER1
Column: 12672_2026_5417_MOESM3_ESM.xlsx-OncoKB-Table_S4_Clinical_Relevance_of_driver_Mutations_by_OncoKB

Paper: PMC13558534
